Paper: PMC8604227
Gene lists read by software from the paper's tables and supplementary files (Rummagene). Names were converted to human gene symbols, whatever the organism studied; row order is not kept.

Column: CTS-14-2254-s001.docx-0-Gene
Caption: stable CAD were enrolled in this study between January 2018 and June 2020 (Figure **S1**)  Supplementary Material  Click here for additional data file
Genes (8): PON1 HEMK2 CYP1A2 CYP2C9 ITGB3 NR3C2 CYP2C19 PEAR1
